Paper: PMC5682290 (part 1 of 2)
Gene lists read by software from the paper's tables and supplementary files (Rummagene). Names were converted to human gene symbols, whatever the organism studied; row order is not kept.

Column: 41467_2017_1458_MOESM13_ESM.xlsx-Supplementary_Data_11-Unnamed_4
Caption: bases upstream to the edited adenosine between edited molecules and non-edited molecules (Supplementary Data **11**)  Supplementary Data 11
Genes (42): ACOX1, AHR, AJUBA, CAPZA1, DESI1, EIF2S3, ENOSF1, FBXW8, GNL3L, GOLGA3, GSR, HSPD1, LRP2BP, MAGT1, MAP2K2, MCM4, MDM2, MLH1, NARS1, NEMF, NOP58, NUP98, PAICS, PGPEP1, PIGB, PLK2, PPP4R3B, PSMB2, PSMC5, PSMG2, RAB10, RASAL2, RPL30, RPL37, SNTB2, SPECC1, SRFBP1, SSR3, STAT1, TBL1XR1, TRMT1, ZNF814

Column: 41467_2017_1458_MOESM10_ESM.xlsx-Supplementary_Data_8-Unnamed_6
Caption: of RNA-editing sites and DES in SSC 3′UTR exons are available in Supplementary Datas **8**  Supplementary Data 8
Genes (165): ACAT2, ACOX1, ALDH9A1, ALG10, ANKFY1, AP1S3, ARPIN, ATPSCKMT, BCL9L, BCLAF3, BMP6, BORCS7, BPNT1, C14orf119, C17orf75, C1orf56, C7orf25, CALCOCO2, CBFA2T2, CCNYL1, CENPL, CES2, CLN8, CNOT1, CNOT2, COX20, CRLF3, CRLS1, DDX52, DHFR, DHODH, DIS3L, DNAAF10, DNAJC30, DUSP19, DZIP1, EFHC1, ENTPD7, EPB41L4A, ERO1A, F11R, FAM120C, FAM13C, FGF2, FOXRED2, GATC, GK5, GLTP, GPLD1, H6PD, HLA-E, HOMER1, HYCC2, IARS1, IBA57, IFNAR2, IFT22, KIAA1143, KLHL31, KRABD4, LARS1, LIMCH1, LYRM2, LYRM7, MANBA, MAP3K20, MBNL2, MCC, MDM4, MEGF8, MICOS10, MIS12, MPC2, MREG, MRO, MRPL19, MRPL52, MRPS7, MSH3, MTDH, MXD4, NAA50, NBPF9, NCR3LG1, NLN, NOM1, NPEPPS, NR2C1, NSL1, NSUN4, P2RY6, PARD6G, PDK3, PEX2, PGRMC2, PHYHIPL, PIGK, PIGX, POC1A, POLH, POLR1A, POLR1E, PRKAA2, PRKCI, PRRG4, PSMB2, PTK6, PYROXD1, QPCTL, RAB2B, RASA1, RBBP5, RHOA, RNF145, RNF213, RPAIN, RPL36A, RSL1D1, RSRC2, RUNDC1, SAMD5, SEC24B, SEPSECS, SERINC4, SFXN4, SFXN5, SGTB, SHE, SKAP2, SLC35H1, SPATS2, STEEP1, SYAP1, SYNJ2BP-COX16, TADA3, TFAM, TIMM21, TINAGL1, TLCD2, TMEM192, TOR1A, TPM3, TRIM5, TRIM65, TRIM66, TRIP11, TSR1, TXNDC15, TXNL1, UBALD2, UNC119B, VEZF1, XIAP, XTBD1, YME1L1, ZDHHC20, ZFP14, ZFP90, ZNF121, ZNF587B, ZNF655, ZNF674, ZNF697, ZNF776, ZNF780B

Column: 41467_2017_1458_MOESM7_ESM.xlsx-Supplementary_Data_5-Unnamed_4
Caption: structure changes (SSC) had CorDiff > 0 in both V1 and S1. In total, 21**5**  Supplementary Data 5
Genes (1561): AADAT, ABCA12, ABCA4, ABCA5, ABCB9, ABCD3, ABHD18, ABLIM2, ABLIM3, ABRAXAS1, ACACB, ACADL, ACAP1, ACBD5, ACER2, ACOT2, ACOT8, ACP1, ACP4, ACRV1, ACTA2, ACTR3B, ACVR2A, ACVR2B, ACYP1, ADAM21, ADAM22, ADAM8, ADAMTS15, ADAMTS4, ADAP1, ADAR, ADCY3, ADCY5, ADGRV1, ADK, ADM2, ADORA1, ADPRHL1, ADRB2, AFMID, AGAP1, AGO4, AGTRAP, AHRR, AIFM1, AKNA, AKR1B10, AKR1B15, ALCAM, ALDH1A3, ALG9, ALKBH6, ALKBH7, AMBP, AMN1, AMOTL1, AMT, ANGPTL2, ANGPTL4, ANKRD17, ANKRD24, ANKRD34A, ANKRD37, ANKRD39, ANKRD49, ANKS1B, ANO2, ANTKMT, AOPEP, AP1AR, AP3M2, AP3S1, AP4E1, AP4S1, APBA1, APLP1, APOOL, ARAP3, ARF6, ARHGAP12, ARHGAP20, ARHGAP26, ARHGAP27, ARHGAP42, ARHGAP6, ARHGEF10, ARHGEF26, ARID5A, ARL13A, ARL17A, ARL17B, ARLN, ARNT2, ARRDC4, ARSB, ART5, ASB16, ASB18, ASPN, ASPNAT, ASTE1, ATAT1, ATG14, ATG4C, ATL1, ATOSA, ATP2C1, ATP5MC1, ATP6V0A2, ATP6V0A4, ATP7A, ATP8B4, ATPSCKMT, ATXN7, ATXN7L1, AUTS2, AVEN, B3GALT2, B3GALT6, B3GAT1, B3GLCT, B4GALNT1, B4GALT6, B9D1, BAD, BAGE, BAHCC1, BAIAP2L1, BAIAP3, BARD1, BBS9, BCAS4, BCKDHB, BCL11A, BCL2L11, BCS1L, BFSP1, BHMT2, BICC1, BICDL1, BMP4, BMP6, BORA, BRAF, BRAP, BRF1, BRICD5, BRK1, BTBD18, BTN2A2, BTN3A2, BTN3A3, BZW1, C10orf95, C11orf86, C12orf56, C12orf76, C14orf119, C14orf132, C15orf40, C18orf54, C19orf25, C1QTNF3, C1orf116, C2, C21orf91, C22orf39, C2orf15, C3orf80, C4orf36, C8orf58, C9orf152, C9orf40, C9orf43, CA12, CA14, CABP7, CABYR, CACHD1, CACNA1D, CACNB1, CACNB2, CACNB4, CACTIN, CALML4, CAMKMT, CAMTA1, CAND2, CAPZA1, CARD6, CARMIL2, CASP1, CASP7, CASP8, CASS4, CATSPER2, CBFB, CCDC107, CCDC124, CCDC126, CCDC134, CCDC137, CCDC138, CCDC146, CCDC148, CCDC163, CCDC169-SOHLH2, CCDC18, CCDC181, CCDC40, CCDC57, CCDC7, CCDC82, CCDC88C, CCL5, CCNE1, CCSAP, CCSER1, CCSER2, CCT6A, CCZ1B, CD101, CD14, CD47, CD68, CDC42BPG, CDH13, CDH3, CDHR2, CDK1, CDK11B, CDK14, CDK5, CDK6, CDK8, CDKL5, CDON, CDS1, CDSN, CEBPG, CENPC, CENPP, CENPQ, CEP170, CEP85L, CFAP210, CFAP44, CFAP68, CFAP70, CFH, CFHR1, CFLAR, CGA, CGN, CGNL1, CHCHD4, CHFR, CHLSN, CHN1, CHORDC1, CHRNA10, CHRNA3, CHST12, CHST15, CHST7, CHURC1, CISH, CKLF, CKMT2, CLCF1, CLCN6, CLDN20, CLEC2D, CLEC4A, CLIC3, CLIP4, CLUL1, CLYBL, CMTM3, CMTM8, CNIH2, CNKSR3, CNPY4, CNTNAP4, CNTRL, COG6, COL11A2, COL23A1, COL27A1, COL4A2, COL8A1, COPG2, COPS4, COQ3, COQ9, CPNE9, CR2, CRACD, CRAT, CREG2, CREM, CRHR2, CRIM1, CRLF1, CRMP1, CROT, CRPPA, CRTAC1, CRYL1, CSF1, CSKMT, CSPG5, CST7, CSTB, CSTPP1, CUL4A, CUX1, CXADR, CXXC5, CYB5D2, CYP1A1, CYP27A1, CYP39A1, CYP4F3, CYRIB, DAGLA, DBF4B, DCAF8, DCTN3, DCUN1D4, DDHD1, DDI2, DDN, DDX60, DENND1B, DENND2C, DENND5B, DEXI, DHFR, DHFR2, DHODH, DHRS12, DHRS3, DHRS9, DIO1, DIPK1B, DKK1, DLG1, DLG3, DLG4, DMTF1, DMWD, DMXL1, DNAAF19, DNAH12, DNAH3, DNAH7, DNAI7, DNAJA4, DNAJB9, DNAJC15, DNER, DNMT3B, DOCK6, DOK3, DOK7, DPF1, DPP3, DPY19L4, DRAM2, DRC10, DRC2, DRC8, DSN1, DTD2, DTWD2, DUOX1, DUSP19, DUSP4, DUSP5, DUSP6, DYRK4, DZIP1L, E2F7, EBLN2, ECHDC1, ECSIT, ECT2L, EDIL3, EDN2, EEF1AKMT3, EFCAB12, EFEMP2, EFHD1, EGF, EGFLAM, EIF4E3, ELAPOR1, ELF2, ELL2, ELOC, ELOVL5, EMC2, EME2, EMP2, EMSY, ENDOV, ENOX2, ENPP7, ENSA, ENTREP1, EPB41L4A, EPB41L5, EPDR1, EPGN, EPN2, ERAP1, ERBB3, ERBB4, ERCC8, ERG, ERICH1, ERLIN2, ERN1, ERO1A, ESAM, ESPN, ESR2, ETFBKMT, EVA1C, EVI2B, EVL, EVPLL, EXD3, EXOC1, EXOSC1, EXPH5, EXTL1, F11R, F12, FAAP100, FAH, FAHD1, FAM110C, FAM114A2, FAM120C, FAM124A, FAM13A, FAM168A, FAM185A, FAM193B, FAM194C, FAM20A, FAM216A, FAM227B, FAM53A, FAM76A, FAM78A, FAM89A, FANCE, FAS, FBLN7, FBN2, FBXL12, FBXL2, FBXL22, FBXL6, FBXO10, FBXO11, FBXO41, FBXO6, FBXO8, FBXW10, FBXW10B, FCMR, FGF12, FGF2, FIG4, FILIP1L, FKBP11, FKBP14, FKBP1A, FKBP5, FLVCR2, FMNL3, FMR1, FN1, FOXD3, FOXE1, FOXP2, FRG1, FRMD3, FRMD5, FRMD6, FRY, FUT1, FZR1, G2E3, GAB2, GABBR2, GABRQ, GAD1, GAN, GARIN1A, GAS6, GATA6, GBX2, GCOM1, GDAP2, GDPD3, GDPD5, GEMIN6, GFER, GFOD1, GGA1, GGACT, GIPR, GJB2, GJB3, GK3, GKAP1, GLI2, GLP2R, GLRB, GLS2, GLYCTK, GMPS, GNA12, GNAO1, GNAZ, GNB3, GNE, GNRH1, GOLT1A, GON7, GPATCH2, GPC5, GPHRA, GPHRB, GPLD1, GPR155, GPR157, GPR161, GPR176, GPR75-ASB3, GPR82, GPRASP3, GPRC5C, GRAMD1B, GRAMD2B, GRID1, GRIK2, GRIN3B, GRK6, GRTP1, GSDMC, GSK3B, GSN, GSTO2, GTF2H2, GUCY2C, GYPE, H2BC11, H6PD, HBP1, HBS1L, HDAC9, HDDC2, HEATR5A, HECW2, HELQ, HEPACAM2, HERC6, HES2, HES7, HHAT, HHIPL2, HIC2, HIPK2, HIVEP3, HLCS, HM13, HMBOX1, HMOX2, HNF4A, HNMT, HOGA1, HOMER1, HOXA3, HOXC4, HOXC9, HPGD, HPSE, HRH1, HS1BP3, HS3ST3A1, HS6ST2, HSD17B7, HSDL1, HSPA13, HUS1B, IARS1, ICAM1, IDNK, IFT22, IFT52, IFT88, IGFN1, IGSF6, IL11RA, IL17RB, IL18BP, IL1R1, IL20RB, IL6R, IL6ST, IMMP1L, ING3, INHA, INHBB, INKA2, INPP4A, INSR, INVS, IPMK, IQCC, IQCN, IQGAP2, IQSEC1, IQUB, IRF5, ISCA1, ISL2, ISYNA1, ITGB4, JAK3, JAKMIP3, JAM2, JPH2, KALRN, KANK1, KAT5, KATNA1, KAZALD1, KCNAB3, KCND1, KCNH5, KCNJ2, KCNK3, KCNMB3, KCNN1, KCTD11, KCTD17, KCTD6, KDM4C, KDM6A, KDM6B, KDSR, KHDC1, KIAA1143, KIAA1614, KIF13B, KIN, KIRREL3, KLF12, KLF15, KLHL13, KLHL29, KLHL3, KLHL31, KLHL4, KLHL42, KLRC3, KMO, KPNA3, KRABD2, KYAT3, L3MBTL1, LAMA2, LAMC2, LARGE2, LARP1B, LARP4, LARP6, LAT, LAT2, LCA5L, LCMT1, LCORL, LDHAL6A, LEPR, LETM2, LGR4, LHFPL2, LIMK2, LIN9, LINGO2, LIPE, LIPH, LMBRD1, LMNTD2, LMOD1, LMTK1, LMTK3, LOC391322, LPAR6, LPCAT3, LPP, LRCH3, LRP1B, LRRC34, LRRC37A, LRRC37A2, LRRC39, LRRC46, LRRC75A, LRRC75B, LRRC8B, LRRC8D, LRRC8E, LRRK1, LRRN1, LRRN3, LRRTM4, LSMEM1, LTB4R2, LTO1, LURAP1L, LYG1, LYPLAL1, LYRM1, LYRM2, LYRM4, LYRM7, LYSMD1, MAB21L2, MAFB, MAN1C1, MAP3K1, MAP3K15, MAP3K2, MAP3K5, MAP3K7CL, MAP4K1, MAP6D1, MARCHF8, MARCHF9, MARVELD3, MBNL2, MCC, MCCC1, MCEE, MCF2L, MCM10, MCPH1, MCU, MDH1B, MDN1, MED21, MED27, MED7, MEF2C, MEGF8, MEIOC, MEIS1, MEIS2, MESD, METTL9, MEX3A, MEX3C, MEX3D, MFNG, MGAT4A, MGAT4C, MICAL2, MICAL3, MID1, MID2, MIEN1, MIGA1, MINDY4, MIOS, MIS12, MISO1, MITF, MMAA, MMP12, MMP28, MON2, MOSPD2, MPC2, MREG, MRM1, MRNIP, MRO, MRPL11, MRPL52, MRPS15, MRPS16, MRPS18A, MRPS18C, MRPS33, MRTFB, MSMP, MSRA, MSX1, MTARC2, MTERF3, MTFR1, MTG1, MTHFS, MTO1, MTRFR, MTRR, MUC5B, MVB12B, MXD3, MXRA8, MYB, MYBL2, MYD88, MYLK, MYO16, MYO5A, MYORG, NAAA, NAB1, NALF1, NAPG, NAV2, NBN, NBPF10, NCAPH2, NCOA1, NDC1, NDUFC2, NDUFC2-KCTD14, NEB, NEBL, NECAB1, NECAB2, NECTIN4, NEIL1, NEK11, NEMP2, NEURL1B, NFAT5, NFE2, NFE2L3, NFIX, NFKBIZ, NFYB, NHSL1, NIBAN3, NINL, NKAIN2, NLRC3, NOP53, NOP9, NOPCHAP1, NOS1AP, NOTCH2, NPY1R, NR1H3, NR2C2AP, NR3C2, NRCAM, NRG1, NRG4, NRIP2, NRL, NRN1L, NSA2, NSD2, NUDT16, NUDT17, NUDT21, NUDT6, NUDT8, NUFIP1, NUTM2G, NXT1, NYAP1, OAF, OAS1, OGDHL, OGN, OLFML1, OMA1, OPN3, OR2B2, OR2B6, OSBPL11, OSGEP, OTUD6B, OXTR, P2RX5, P2RX6, P4HA2, PABIR2, PADI1, PAIP1, PAK6, PALMD, PANX2, PAPPA, PAPSS2, PAQR7, PAQR8, PARD3B, PARD6A, PARG, PASK, PAX8, PAXIP1, PC, PCCA, PCDH11Y, PCDH12, PCDH9, PCDHGA11, PCDHGB7, PCGF6, PCNX2, PCSK1, PCSK5, PCSK6, PDCD2, PDE11A, PDE4A, PDE7A, PDGFC, PDGFRB, PDHA1, PDK3, PDLIM5, PDS5A, PDS5B, PEDS1-UBE2V1, PELI2, PET117, PEX7, PFKFB1, PFKFB3, PGLYRP1, PGM2L1, PGR, PGRMC2, PGS1, PHACTR3, PHF7, PHLDA1, PHLPP1, PHTF1, PHTF2, PHYHIPL, PI3, PIGB, PIGF, PIGP, PIK3CA, PIN4, PIP4K2A, PITPNM3, PITX2, PLA2R1, PLAC1, PLAC8L1, PLAC9, PLAGL1, PLAT, PLBD1, PLCD4, PLCL1, PLD1, PLEKHA3, PLEKHG1, PLEKHM3, PLGRKT, PLPP1, PLXNC1, PM20D2, PNKD, PNPLA3, POC1B, POLD3, POLH, POLN, POLR2M, POLR3G, POMGNT2, PON1, POPDC3, POU2AF2, POU2F1, POU3F2, POU5F1, POU6F2, PPA2, PPARGC1B, PPDPFL, PPEF1, PPFIA1, PPFIA3, PPL, PPM1E, PPM1H, PPME1, PPP1R13B, PPP1R3B, PPP1R9A, PPP2R5E, PPWD1, PRDM6, PRELID2, PREX1, PRICKLE1, PRKAA2, PRKACB, PRKCE, PRMT2, PROS1, PRPF40B, PRR7, PRRG1, PRRG4, PRRT3, PRSS27, PRX, PRXL2B, PSCA, PSD3, PSD4, PSMA1, PSMA3, PSMB10, PSMB9, PSMG2, PSRC1, PTCH1, PTCHD4, PTGR3, PTK2, PTK6, PTPN3, PTPRD, PTPRQ, PUDP, PUSL1, PXYLP1, PYM1, QRICH2, R3HCC1, RAB11FIP2, RAB15, RAB23, RAB26, RAB3A, RAB3D, RAB3IP, RAB40A, RAB40B, RAB43, RAB4B, RAB6B, RAB9A, RABL2A, RAD51B, RAET1G, RALGAPA2, RALGDS, RALGPS1, RANBP9, RARRES2, RASA1, RASSF5, RBBP5, RBBP9, RBM20, RBMS1, RBMXL1, RBP2, RBPMS, RBPMS2, RCAN2, RECK, REEP3, RELB, RELL2, REPS2, REXO1, REXO2, RFX2, RFX3, RFXAP, RGL1, RGL4, RGMB, RHBDF2, RHEB, RIBC2, RIC1, RILPL1, RIMKLA, RIMS1, RIMS3, RIN3, RIOK1, RMND1, RNF103-CHMP3, RNF139, RNF144A, RNF144B, RNF207, RNF208, RNF24, RNGTT, ROR1, RORA, RPAIN, RPGR, RPL13, RPL34, RPL36A, RPL36A-HNRNPH2, RPRD2, RPS10, RPS13, RPS6KA2, RPS6KA5, RPS6KL1, RRM2, RRM2B, RSAD2, RSPH1, RSPH14, RSPH4A, RSPH9, RSRC1, RUFY3, RUNX1, RUNX2, RUSC2, RXYLT1, RYR3, S100A2, SACK1A, SACS, SAMD12, SAMD15, SAMD5, SANBR, SAP18, SATB1, SATL1, SCG2, SCLT1, SCN9A, SCUBE1, SDAD1, SDSL, SEC24B, SEL1L, SELENOF, SEMA3A, SEMA3G, SEMA4F, SENP5, SEPSECS, SEPTIN10, SEPTIN11, SEPTIN4, SEPTIN5, SERPINB5, SERPIND1, SERTAD4, SESN1, SESN3, SETBP1, SETD3, SETD4, SETDB2, SFXN5, SGCB, SGCE, SGO1, SGPP2, SH2D5, SH2D6, SH3BGRL, SH3BP1, SH3KBP1, SH3RF3, SH3TC1, SHC3, SHE, SHF, SHLD1, SHLD2, SHROOM3, SIAH1, SIK3, SIM2, SINHCAF, SIRT2, SIRT5, SKAP2, SLC10A7, SLC12A7, SLC12A8, SLC15A2, SLC16A13, SLC16A4, SLC16A9, SLC18A2, SLC1A1, SLC1A3, SLC22A23, SLC24A1, SLC25A21, SLC25A30, SLC25A42, SLC26A1, SLC2A12, SLC2A9, SLC30A4, SLC35F3, SLC35G2, SLC36A4, SLC37A1, SLC38A3, SLC41A2, SLC44A1, SLC4A3, SLC4A5, SLC4A8, SLC5A6, SLC60A1, SLC68A1, SLC6A17, SLC7A7, SLC9A5, SLC9B2, SLC9D1, SLCO2A1, SMAP1, SMC1B, SMC2, SMIM3, SMOC1, SMPD4, SMPDL3A, SNAP25, SNCA, SNED1, SNU13, SNX29, SORBS1, SOX5, SPA17, SPACA6, SPAG16, SPARCL1, SPATA17, SPIN3, SPNS2, SPOCK1, SPP1, SPRED2, SPRED3, SPTBN5, SRC, SRGAP2, ST3GAL4, ST6GALNAC2, STAG1, STAG3, STAM, STARD8, STAT4, STEAP1, STEAP3, STK17B, STK40, STOML1, STON2, STPG1, STRA6, STRN, STX18, STX19, STX8, STXBP4, SUB1, SUFU, SULT4A1, SUPT20H, SUPT7L, SVIP, SYDE2, SYN1, SYN2, SYPL2, SYT7, SYTL2, SYTL3, SYTL5, TACC1, TACSTD2, TAF13, TAF1L, TAFA1, TAMALIN, TANC1, TANGO2, TAPBPL, TAPT1, TASOR, TBC1D30, TBC1D8B, TBCE, TC2N, TCF12, TCF7L1, TCP11L2, TDRD10, TECPR1, TENM2, TEX30, TFAP2E, TFPI, TGDS, TGFBR2, THAP10, THAP3, THG1L, THOC5, TIGD4, TIMM8B, TIMP1, TIMP4, TINAGL1, TJP3, TLCD2, TLCD5, TLE2, TLE6, TMA16, TMA7, TMC4, TMCC1, TMED4, TMED6, TMEFF1, TMEM117, TMEM144, TMEM150A, TMEM164, TMEM168, TMEM170B, TMEM175, TMEM192, TMEM198, TMEM201, TMEM231, TMEM232, TMEM234, TMEM240, TMEM266, TMEM38A, TMEM38B, TMEM41A, TMEM41B, TMEM44, TMEM50B, TMEM79, TMEM86B, TMEM91, TMOD2, TMPPE, TMPRSS9, TNC, TNFRSF10D, TNFRSF11B, TNFSF13, TNRC6C, TNS1, TOGARAM2, TOX, TP53I13, TP63, TP73, TPD52, TPK1, TPM1, TPMT, TPTE, TRIM22, TRIM45, TRIM62, TRIM65, TRIM7, TRMT13, TRNT1, TRPM4, TRPT1, TRUB1, TSACC, TSEN15, TSHZ1, TSHZ2, TSPAN12, TSPAN16, TSPAN31, TSPOAP1, TTC21A, TTC36, TTC39A, TTC39B, TTC39C, TTL, TTLL7, TULP1, TVP23A, TWF1, TXNDC12, TXNRD2, TYMP, UBALD2, UBAP1, UBAP1L, UBE2D1, UBE2D3, UBE2F, UBE2J1, UBE2W, UBE3D, UBL3, UBP1, UCN2, UCP2, UFL1, UGT1A6, UGT8, UNC5B, UPK3BL1, UQCC1, UQCC4, USP12, USP27X, USP3, USP42, USP43, USP46, USP8, UTY, VASH1, VASH2, VEPH1, VEZF1, VIPR2, VIT, VKORC1L1, VMAC, VTI1A, WDFY2, WDPCP, WDR25, WDR3, WDR4, WDR81, WFS1, WHAMM, WIPF1, WIPI1, WTAP, WTIP, WWOX, XRCC3, XRN1, ZBTB18, ZBTB20, ZBTB21, ZBTB25, ZBTB3, ZBTB37, ZBTB39, ZBTB42, ZBTB49, ZBTB7C, ZC3H3, ZC3HAV1, ZDHHC14, ZDHHC2, ZFAND3, ZFAND4, ZFAND6, ZFP41, ZFP91, ZHX3, ZNF124, ZNF17, ZNF185, ZNF189, ZNF19, ZNF197, ZNF229, ZNF233, ZNF250, ZNF267, ZNF280D, ZNF302, ZNF326, ZNF34, ZNF35, ZNF398, ZNF416, ZNF425, ZNF432, ZNF438, ZNF44, ZNF445, ZNF446, ZNF45, ZNF451, ZNF500, ZNF514, ZNF517, ZNF519, ZNF540, ZNF546, ZNF550, ZNF596, ZNF597, ZNF600, ZNF611, ZNF624, ZNF654, ZNF670, ZNF678, ZNF684, ZNF708, ZNF738, ZNF750, ZNF771, ZNF772, ZNF780B, ZNF785, ZNF799, ZNF804A, ZNF805, ZNF827, ZNF83, ZNF830, ZNF836, ZNF860, ZNG1F, ZP3, ZSWIM1, ZSWIM5

Column: 41467_2017_1458_MOESM11_ESM.xlsx-Supplementary_Data_9-Unnamed_6
Caption: samples, that conform with a random shuffling test to avoid low sampling bias (Methods). 31**9**  Supplementary Data 9
Genes (43): ACOX1, ARPIN, BCLAF3, BPNT1, C17orf75, CCNYL1, DDX52, DHFR, DIS3L, EFHC1, ERO1A, F11R, FOXRED2, GATC, GK5, GPLD1, H6PD, HYCC2, KIAA1143, LYRM2, LYRM7, MDM4, MREG, MRPL19, MRPL52, MTDH, NBPF9, NOM1, PARD6G, POLH, POLR1E, PSMB2, QPCTL, RHOA, STEEP1, TIMM21, TMEM192, TPM3, TRIM65, TXNDC15, XIAP, ZNF121, ZNF587B
